Paper: PMC9178877 (part 1 of 3)
Source: Rummagene, which extracts columns of genes from supplementary tables. Genes are given as human symbols even where the study used another organism, and not in the table's order.

Column: 12953_2022_193_MOESM3_ESM.csv--Gene_names
Caption: Additional file 3
Genes (550): NARS1 RUVBL1 CAP1 RAC2 RPL7 CCDC86 RPL18 UTP3 EIF2A C1QBP DYNC1H1 FAF2 NIPSNAP1 LONP1 IARS2 RAB18 DDX27 ACAT1 BOP1 DDX24 RPS3A SMU1 PSMB5 TCP1 F2 TUBB3 PDIA6 NUP160 MSH2 FXR1 NUP93 MVP SLC7A5 RECQL TALDO1 COPB1 MGST1 PRPF3 SNRPA1 RPS23 CANX RPL14 TFRC SSRP1 TRIP12 EIF3I DPM1 RDH11 HK1 COTL1 DLD EIF2S2 XRCC6 ATP1A3 FUS NUCLEOLIN EIF2AK2 EPRS1 HNRNPAB UPF1 MYO1B SLC25A5 MYO5A SNRPD3 CPS1 SNU13 TUFM AIFM1 RPL34 RPL15 EMD PSMC5 RPL7L1 NDUFA10 SF3B6 SLC3A2 HEATR1 RPL8 SRP9 PSMA7 SLC25A13 ATP5F1C ILF2 CAPN2 DHX37 THRAP3 WARS1 ACTR3 KRR1 WDR36 ATP1A1 UBTF PSMD3 NFKB2 FSCN1 GART TOMM40 SEC23A RAB5C RPL37A EWSR1 ABCF2 ATP2B1 SFXN1 ABCE1 STAU1 RBM34 NOP16 DHX8 DDX56 MTA2 RNPEP ASNS EML4 VARS1 PSMA6 NOC3L NOP56 YWHAG MYH9 NSUN2 DHX30 MCM7 SLC25A1 SAFB2 VDAC2 EBNA1BP2 MRPS18B NIFK FAU PFN1 PTDSS1 TLN1 SIPA1L3 MYO1E TUBA4A IMPDH2 SLC25A10 ZNF638 PRPF19 ACTR1A PRPF6 HADHA AK3 RPF2 UTP18 ZC3HAV1 S100A10 GNL2 SDCBP EGFR MISP SLC25A3 RBM28 PDHX MYO1C LYAR XPO1 RPL18A RPL23A G6PD RPS9 DDX10 PSMC2 EPHX1 ETFA TBL3 PSMD12 RPL23 PAFAH1B1 HSP90AB1 ARF4 MRPL24 RSL1D1 SLC25A24 RPS17 EIF2S1 RPS19 RAN EIF6 NOL10 HNRNPH2 IDH3B TARS1 RRP8 MTDH HACD3 EIF3E ALDH2 UQCRC1 YBX1 RARS1 TRMT1L CCAR2 PSMC3 ACOT9 MTREX HNRNPH1 ALDH3A1 SRSF1 ANXA11 CAMK2D HNRNPL PRDX3 ATP5PO IPO7 MAT2A NMT1 MRPS2 DDX18 SNRNP200 AARS1 RPS3 PGD ELAVL1 U2AF1 DARS1 PRP4K NOL7 KPNB1 AHNAK SND1 IGF2BP1 SNRPD1 UTP14A SART3 HSD17B12 TUBB8 ATP1B3 PSMD2 DHX15 RBM14 NAT10 SLC25A6 SPCS3 TOP2A NUP107 ACTR2 NUP155 SUPT16H LBR ALDH1B1 DHX9 SLTM CTPS1 NCLN WDR3 RBM15 ACTN4 MRPL38 MTCH2 EIF5B MRPL20 AP2M1 CPSF7 MYL6 PSMC4 SEC24C MRPS15 NOP2 KARS1 CAVIN1 CAPN1 BUB3 ARPC1B RPL6 RPL4 RAB21 CCT4 PPIG PON2 ABCD3 DNAJC10 POLR2A KRT17 CS MDH2 DDX23 DDX46 RPL10 PSMA4 RPS16 STOM DDX6 EIF3L CSE1L TOP2B OAT STAT1 FADS2 DDX21 TNFAIP2 PYGB LMNA G3BP2 SLC25A12 PTBP1 MPHOSPH10 KHDRBS1 SRSF10 HSD17B11 PRKDC EIF4A1 RPS12 GOT2 AHCY PCK2 LUC7L2 SNRPD2 ENO1 PCNA PHF6 NAP1L1 P4HB CAD VDAC3 PCBP1 DHX57 CCT7 PSMD11 MRPS9 PTGES3 CCDC137 ATP1B1 CCT3 SLC25A11 NCKAP1 ATL3 PRPF8 MRPS34 RTCB TIMM50 FASN RPL22 UTP20 RRP12 MRPL47 PARP4 MYOF XRN2 GDI2 FTSJ3 PSMC1 ANXA1 RPS20 DKC1 RPL21 FLNA RPL31 COPA PDHB NPM1 DLST FEN1 LRPPRC FAM120A NOL6 GNB2 KNOP1 MYBBP1A EIF3F SPTBN1 LARS1 RPN2 PTPN6 NUP205 TRAP1 MCM5 GTPBP4 VRK1 FLII MCM2 CBX3 TAF15 TBL2 RPS14 BMS1 PUM3 MRPS5 GPI STOML2 LAS1L RPS4X PICALM VDAC1 NONO POLR2B GFPT1 MRPS16 NDUFA9 DDX17 SEC61A1 LARP1 DNAJA2 MRPS18A ACSL3 PES1 RPL9 RPS15 LTA4H NUP133 ASPH MCM4 HNRNPA0 KPNA2 MBOAT7 NOP58 UBA2 PABPC1 CDC5L UGDH GLS LDHB INA RPL10A TECR CLIC1 RNH1 CPT1A SLC1A5 MRPS22 EEF2 PA2G4 ALDH18A1 SRP14 PTCD3 YWHAZ LMNB1 DNAJC1 PHB2 DRG1 KYNU SLC12A2 MTHFD1L RALY RPL30 PARP1 RPS11 HSPD1 SF1 ZNF326 CORO1C TNPO1 AKR1B1 RRBP1 POP1 GNL3 MRPS25 ATP5MG KRT7 AP1G1 SAFB RPS7 MKI67 COPB2 MTHFD1 MRPL44 EHD2 ABCF1 NDUFS2 DDX52 CORO1A FBL NOC2L SYNCRIP IMMT ADAR ECH1 AGPS NGDN DDX54 XRCC5 SERPINH1 HP1BP3 AKR1B10 STT3B ACADVL DDX1 ITPR3 HADHB ATP2A2 MACROH2A1 PCBP2 GNB1 CAND1 ZNF512 HNRNPA3 RACK1 NSF H1-0 FH ETFB DNTTIP2 CHD4 RPL32 CENPV RRP1 NQO1 CCT6A MCM6 SRRM1 HSD17B10 DDOST MRPL15 SRP68 LASP1 PFKP UQCRC2 RRS1 RCC2 AHSA1 IDH2 FARSB PDCD11 TOP1 SF3B1 SCD AKR1C2 EIF3D SFPQ ARPC2 PGAM5 IGF2BP3 RPS13 GANAB U2AF2 RPL35A FDXR RAB14 ACAA2 ILF3 RPS5 ALYREF DNAJA3 PRDX1 KRT19 RPN1 SMARCA5 RAB7A RRP1B RAB34 SUCLG2 UTP15 SRSF9 SMC3 EEF1G CLTC RNF213 MCU YWHAQ

Column: 12953_2022_193_MOESM3_ESM.csv--Symbol
Caption: Additional file 3
Genes (708): PRPF19 RPL23A PSMD11 ATAD3A RSL1D1 ALDOA RPS11 SLC25A13 GNL3 EIF2S1 SRSF9 EHD1 SMU1 NOP56 BUB3 C4B PRKDC SLC25A3 HADHB EIF4A3 GART KRT7 KPNA1 RPS12 F2 PSMD12 G6PD PTCD3 ZNF638 EIF2AK2 DDX6 RBM14 LARS1 DDX27 TRMT1L RAB5C GANAB DLST RNPEP RTCB SLC7A5 NQO1 HNRNPA0 CLTC HADHA SYNCRIP CAPN2 HNRNPK ARF4 XRCC5 NKRF PDIA6 MSH6 POLR2A PSMA7 CYFIP1 CENPV PSMC4 RPL7L1 PGAM5 DDX23 RPL22 KPNB1 STOM RPL18 LUC7L2 TOP1 MCM2 MRPL44 ALDH1A1 RAN EMD FTSJ3 NOP58 TUBA4A AHNAK CCT4 PRP4K IQGAP1 GAPDH RCC2 SNRPN DNAJA1 ATP1A1 RPL15 AGPS TCOF1 CFL1 UBA2 RBMX MYO1C ABCE1 EIF3F FLII EIF2S2 HSD17B12 AKR1B10 FARSA COPB2 SLC25A12 PRDX6 MYL12A SLC25A10 MYH9 DHX57 PDHA1 RAB6A RBM28 RPS20 VDAC2 RPF2 RPN2 PGK1 PRDX1 CCT6A MCU GCN1 MTDH TJP1 RPS5 VDAC3 PSMD3 KIF5B LARP1 ATIC LMNB1 ADAR CCDC86 PA2G4 SERPINH1 GNB2 NARS1 PRDX5 RPL31 EGFR MKI67 NUP133 SAFB ACAA2 CPS1 SLC3A2 FDXR SPTBN1 HNRNPA3 RPL30 MRPS18A MYO1E RPL13A TNS3 PRDX3 MRPS16 PHF6 DDX10 RPS9 SND1 ATP5PO SNRPD3 PPP1CA EIF4G1 EIF5B CDC5L RPL10 PSMC3 SEC24C AARS1 RPL7 SLC25A6 ACTN4 LTA4H PSMB5 CSE1L C1QBP ELAVL1 EIF4A1 EIF3C CAVIN1 MRPS25 HSPA9 RPN1 LAS1L SMC3 MRPS15 NUP160 MYBBP1A MTHFD1L RARS1 NDUFA9 RPS7 ALDH2 CPSF7 MRTO4 CAPN1 PON2 CTTN IPO7 NUCLEOLIN CCT3 SPCS3 RRP12 HSPD1 HNRNPM HNRNPD NOL6 RPS13 RHOG ALDH18A1 ATP1B1 PPAN-P2RY11 ESYT1 DARS1 RPL10A RALY ZNF207 AIMP2 CPT1A PRMT1 FEN1 TCP1 NOP16 UQCRC1 POLR2B DDX21 SUCLG2 RPL6 MRPL15 TUBB3 RRS1 PYGB PDIA3 MAT2A XPO1 KNOP1 RPL32 TRA2B DDX18 RPL7A MISP ACLY TM9SF3 IMPDH2 TRAP1 KYNU PDCD11 NGDN PRPF8 RPS14 WDR46 ATP2B1 UTP15 ABCF1 YBX1 IGF2BP3 SFPQ IDH2 COPG1 MACROH2A1 GLUD1 RDH11 SRP72 FLNB ACOT9 MOGS PCBP1 CCT7 LYAR FXR1 SRSF10 EPRS1 MAP4 UTP14A NAP1L1 LDHB CUL4B PCK2 ABCC1 TKT SRP9 HSP90AA1 RPLP0 TECR NONO CANX FBL NIFK PARP4 HK1 PRPF3 NUMA1 ARPC1B HNRNPU TNPO1 EIF4G2 MTREX AP2A1 HSD17B11 DDOST AK3 NOC2L TUFM HNRNPDL ATP1A3 SNRPD1 TFRC NSUN2 GOT2 NPM1 FLNA DECR1 MCM6 DNAJA2 DHX15 ZNF326 PMPCB ILF2 AP1G1 SNRNP40 GAR1 KRT19 RAB18 ANXA11 DDX54 AHCY HNRNPA2B1 EWSR1 ECH1 RPL35A DDX3X PHGDH INA CTPS1 PSMA1 POP1 ITPR3 HSPA1A TUBB8 UPF1 UTP18 MRPS18B NCLN RPS15 UTP20 MRPL24 MT-CO2 RAB14 EFTUD2 MTA2 WDR1 RPL34 UBTF WARS1 ACTR2 CORO1C RPL18A ZC3HAV1 DDX39A BMS1 LBR SRSF5 DYNLL1 MVP RAB7A ABCD3 ALDH1B1 DNAJC10 SCD STOML2 PPP2CA PAFAH1B1 DHX37 COPB1 GNB1 GNAI2 RPS3 COTL1 HNRNPL KARS1 MRPL20 CLIC1 MGST1 NDUFA10 DHX8 BOP1 SAFB2 PCNA SMC1A XRCC6 LONP1 STT3B FASN SRRM2 NAMPT HNRNPH2 MPHOSPH10 PPIA RPL14 ATP5F1A NUP107 RTN4 MYOF NUP205 PTPN6 TLN1 HACD3 SRSF1 ATL3 ANXA1 GSPT2 RPS19 PSMD2 MDH2 TBL2 FAM120A ALDH3A1 MYL6 NOP2 EML4 EIF3L NCKAP1 SLC25A5 SEC31A SF3B2 TALDO1 HNRNPUL1 TOP2B ATP5F1B SHMT2 PTDSS1 EIF3I SRRM1 RANBP2 SSRP1 EIF2A FARSB YWHAB MRPS34 PGAM1 CCT5 CS MBOAT7 ARCN1 RBM34 H1-0 FH U2AF2 RNH1 RRP1B MRPS5 DYNC1H1 MSH2 MYO5A SPATS2L RBM15 ILF3 SLC1A5 RAP1A P4HB OAT EIF6 DLD PPIG UBA1 PDHB PTBP1 SEC23A NFKB2 DHX30 RPL4 HNRNPH3 KHDRBS1 NOL10 SMARCA5 RRP1 S100A10 PSMA6 RPSA CAD COPA YWHAQ HNRNPF YWHAZ CSDE1 EIF3D NMT1 PSMC2 SERBP1 PICALM U2AF1 SLC25A11 ACTR3 MCM7 CLPX HSPA8 SNRNP200 HNRNPAB RECQL SF3B1 SNRNP70 DPM1 IARS2 ETFB HSPA4 DDX56 ALYREF SIPA1L3 VPS35 PCBP2 CAND1 SLTM ASPH GTPBP4 SNRPA1 RUVBL1 SART3 HSD17B10 SNRPD2 PRPF6 MRPS2 MRPL38 TUBB PFKP EBNA1BP2 GFPT1 RAB2A HP1BP3 MTHFD1 SLC25A24 NSF PFN1 RPS27A IMMT CCAR2 DKC1 DDX46 EIF5A DNAJC1 STAT1 RPL21 HSP90AB1 GPI UGDH BAG6 RNF213 DDX17 MCM4 ACADVL DNAJA3 PSMC5 DDX5 PDCD6IP G3BP2 RPS16 DDX50 RPS3A SFXN1 WDR36 LRPPRC RPL23 TAF15 NACA RAB11B MRPS22 AHSA1 RAB34 TRIP12 CCDC137 ARPC4 LDHA HNRNPUL2 ABCF2 TARDBP IDH3B PUM3 NUP93 TIMM50 TARS1 RPL9 IGF2BP1 LASP1 AKR1C2 VARS1 SRP14 NOL7 WDR3 GNL2 GSTP1 CAP1 UTP3 KRR1 RAB21 ASNS EEF2 TNFAIP2 XRN2 TMEM205 PTGR1 RPL37A SQSTM1 RAC2 STAU1 TMEM33 LUC7L3 HSPA5 FSCN1 YWHAG CHD4 AP2B1 SF3B6 SLC12A2 PES1 SF1 AKR1B1 ARPC2 UCHL1 ACSL3 SEC61A1 PDHX PSMC1 PARP1 MYO1B ARF1 ANXA2 HNRNPH1 PHB1 CBX3 RPL17 EEF1G TOP2A FAF2 MATR3 VDAC1 MRPS9 PTGES3 CCT2 KPNA2 AIFM1 KRT17 CHLSN ENO1 DSTN SRSF6 EIF3E GDI2 TOMM40 CAMK2D FADS2 RPS17 GLS ACTR1A HSPB1 SDCBP RPL8 ZNF512 UQCRC2 MCM5 AP2M1 PHB2 ATP5MG RPS26 MRPL47 TRA2A EPHX1 PGD RPS4X RPS23 EHD2 DNTTIP2 VRK1 RRBP1 PABPC1 YBX3 DRG1 BRIX1 DHX9 EIF3B RHOA RACK1 ALDH3A2 ATP2A2 DDX52 RRP8 SLC25A1 HEATR1 ETFA MTCH2 OTUB1 RPL12 EIF2S3 SUPT16H CORO1A ATP1B3 NOC3L NIPSNAP1 SRP68 MCM3 RPL3 FAU SNU13 NUP155 ATP5F1C PSMA4 TBL3 ACAT1 NDUFS2 DDX24 PKM MAP1B FUS DDX1

Column: 12953_2022_193_MOESM3_ESM.csv--Alias
Caption: Additional file 3
Genes (617): GAPDH TRAP1 IQGAP1 STT3B FAF2 EIF2AK2 SLTM FAM120A CORO1C RRP1 PCNA TALDO1 SAFB2 SERPINH1 VRK1 EWSR1 DDX52 PARP4 SF1 YBX1 DDX6 PRPF19 CPSF7 GPI HNRNPUL1 RPS13 SRP68 SDCBP UTP3 RPL7 FH PRPF8 HSD17B12 MYO5A MTHFD1 MKI67 RSL1D1 LRPPRC CCAR2 DHX37 NUP155 CAVIN1 DDX46 WARS1 FLII HNRNPA0 HNRNPH1 DKC1 NUP107 BAG6 RBM14 PYGB RALY PTCD3 MISP H1-0 INA SRRM1 PSMD2 EIF3A RPL3 NAMPT TRIP12 DDX54 SNRNP40 EIF5B PPIG PSMC5 F2 PTBP1 MRPL44 PRDX3 NUP133 PHF6 SRP9 HACD3 FLNA SFPQ TCOF1 NPM1 SLC25A6 RDH11 YWHAQ NSF RPS3 MAP1B PSMA6 DHX30 ARPC4 SF3B6 CBX3 TUBB G3BP2 RBM15 FXR1 CCT4 EIF3L DDX23 STAU1 DDOST PRKDC YBX3 ETFB ATP1A3 RPL13A RPL21 EIF2S2 ILF2 CSE1L RPS15 SUPT16H AKR1B1 MTHFD1L SLC25A5 SF3B1 STOML2 NUP205 ATP2B1 ALDH2 ALDH1B1 MRPS25 MPHOSPH10 NIFK FASN CTPS1 DDX47 DDX17 GOT2 MRPL47 TAF15 SRRM2 SRP14 HNRNPA3 DNTTIP2 PGAM5 RRP8 UBA2 RAB7A DDX18 SQSTM1 PDHB EIF4A1 SLC25A12 AP2M1 PSMD3 KARS1 RBM34 RPN2 RPL18A SAFB CAND1 PTPN6 SMC1A PRDX1 UQCRC2 XRN2 TOP2A FBL ITPR3 SEC61A1 RANBP2 SSRP1 RACK1 RPL4 IARS2 TECR MRPL15 IGF2BP3 RECQL ASPH TUBA4A ABCF1 DLST ACADVL MCM6 NIPSNAP1 POLR2B LMNA NDUFA10 POP1 ANXA1 P4HB AK3 DYNC1H1 ACAT1 DPM1 RPL23 FLNB POR DHX57 TARS1 PDCD6IP CYFIP1 RPL10A SRP72 MRPS18A CHD4 PICALM COTL1 G6PD EEF2 RPL10 TOP2B SLC7A5 SLC25A3 RRP1B RPL35A PGAM1 PSMC1 SPTBN1 CCT6A NSUN2 UTP15 EIF3B PDCD11 BOP1 TCP1 PGD PA2G4 TBL3 HP1BP3 RPS17 COPB1 RNH1 RPL32 SFXN1 UQCRC1 ATP2A2 ENO1 UTP18 WDR36 ETFA PSMC3 LMNB1 WDR1 MRPL20 PARP1 RPS11 ILF3 NOL7 VCP MYO1B DDX50 U2AF2 TMEM205 DRG1 PUM3 MRPL24 MCM3 RPL31 HSPD1 STOM FSCN1 SRSF9 HADHB SNRPD1 YWHAB ATP1B3 MCM4 RPS23 PAFAH1B1 PHGDH PSMA4 TBL2 MGST1 UPF1 NUCLEOLIN MYOF RPL7A SMARCA5 ZNF326 SEC24C IPO7 THRAP3 SRSF1 NOC2L ZNF638 GLS PHB2 RAC2 AHNAK MRPS15 CAPN1 GNB1 CENPV MSH2 RNF213 RPL18 MTA2 MRPS22 MYL6 IMMT KYNU GNL2 RPL6 EPHX1 RPL37A ADAR MATR3 NOP56 SND1 CDC5L SERBP1 ABCF2 TIMM50 SYNCRIP MOGS SLC25A11 HNRNPA2B1 RAB21 SNRNP200 STT3A TNPO1 RPS14 ACTN4 MYBBP1A DARS1 RPF2 CCT5 CORO1A DHX15 PSMD11 DNAJC1 POLR2A C1QBP KRT7 MRPS34 UBTF COPA NOC3L HSD17B10 MTDH CPS1 HEATR1 UTP14A IGF2BP1 RPL8 EPRS1 ANXA11 SMC3 CAD LYAR RPN1 KPNA2 ACOT9 HK1 MCM5 PDHX TNS3 PON2 FEN1 DDX24 HNRNPH2 RAB14 NOP2 MRPS5 WDR3 TXNDC5 MACROH2A1 WDR46 RTCB XRCC6 EHD2 LARP1 RPL17 SUCLG2 SLC25A24 EIF2S1 ATP1A1 MCU FDXR MRPL38 RPL15 ARPC1B MAT2A RPL30 RAB34 VPS35 LONP1 ELAVL1 RPS16 KPNB1 GFPT1 RBM28 ATL3 AHCY NONO MRPS2 RPL23A DNAJA2 DHX9 AIMP2 SNRPA1 FTSJ3 TNFAIP2 SPCS3 NARS1 LUC7L2 RAB5C DDX56 DDX27 ALDH3A2 YWHAE ACTR1A ARPC2 ALDH18A1 AHSA1 ARF4 RPS20 NUMA1 PES1 RRS1 CLIC1 EIF6 CLTC SEC23A EMD TFRC PFKP ZNF512 RPS7 CS NMT1 SLC25A1 VDAC2 EIF3F PDIA6 PRPF6 ACTR2 RPS15A ABCE1 ATIC ALYREF HNRNPAB CCDC137 EEF1G ATP1B1 KRT19 TLN1 KNOP1 VDAC1 RPS12 CCT7 GART EIF2A MTREX NUP93 MRPS18B DHX8 MVP GTPBP4 LTA4H PCBP2 LBR PTDSS1 LARS1 PFN1 HNRNPL RARS1 ZNF207 LDHB MSH6 KHDRBS1 YWHAZ RPSA NCKAP1 CAPN2 SLC25A10 XPO1 EML4 PGK1 RPL22 ASNS NAT10 TUBB3 PLEC PPP1CA ECH1 OTUB1 DNAJA3 BMS1 RPS19 RPL14 SQOR VARS1 FARSB GDI2 UTP20 ACAA2 RAB18 MRPS16 FADS2 DDX5 SIPA1L3 KRR1 PSMC4 NOP16 TRMT1L PRMT1 MYO1E GNL3 RCC2 TUFM NUP160 MRPS9 NCLN CANX ABCD3 MCM7 DNAJC10 SLC25A13 NGDN NOL10 GNB2 AARS1 BUB3 STAT1 PSMD12 DDX21 SART3 FAU SRSF10 CCT3 SCD HSPB1 PPIA RPS3A S100A10 PSMC2 EFTUD2 NDUFA9 RUVBL1 AKR1C2 HSPA9 RAN ATP5MG CCDC86 TOP1 NOL6 EIF4G1 PABPC1 PTGES3 PCBP1 CTTN NOP58 SNRPD3 SMU1 ACSL3 MCM2 HNRNPUL2 ACTR3 SLC3A2 CPT1A RPL12 AIFM1 CAMK2D PTGR1 DDX10 LASP1 AGPS NDUFS2 EIF3D RNPEP SLC1A5 HSP90AB1 MDH2 NQO1 COPB2 KRT17 UGDH HSD17B11 RPL7L1 OAT XRCC5 VDAC3 NAP1L1 MYH9 RRP12 SNRPD2 LAS1L RPS9 RPS5 SLC12A2 MTCH2 ATP5PO CLPX MYO1C NFKB2 MBOAT7 RPS4X FUS DLD NACA AKR1B10 HADHA ZC3HAV1 BRIX1 PCK2 IDH2 TJP1 PSMB5 CAP1 PSMC6 PRPF3 IDH3B MRTO4 RPL34 ALDH3A1 EBNA1BP2 PRP4K IMPDH2 DDX1 TOMM40 AP1G1 YWHAG RRBP1 ATP5F1C

Column: 12953_2022_193_MOESM1_ESM.docx-4-Symbol
Caption: We performed proteomic profiling from LPS-A549 cell group and control A549 cell group (Table S**1**)  Additional file 1: Table S1. Sample grouping. Table S2. Experimental results and Statistics. Table S3. Summary of significant proteins identified in the study. Table S4. Top 20 up-regulated KEGG pathway analysis. Table S5. Results of group Control-A549–IgG-A549. Significant proteins annotation (show 50 if available). Table S6. Results of group LPS-A549–IgG-LPS. Significant proteins annotation (show 50 if available). Figure S1. Venn diagram of the different proteins in LPS-A549 vs. IgG-LPS. Figure S2. Venn diagram of the different proteins in control-A549 vs. IgG-A549. Figure S3. Enriched GO items of < C > in Control-A549 vs. IgG-A549. top axis is log10(adjust p-value), bottom axis is gene count. Figure S4. Enriched GO items of < C > in LPS-A549 vs. IgG-LPS. top axis is log10(adjust p-value), bottom axis is gene count. Figure S5. Enriched KEGG items of < T > in Control-A549 vs. IgG-A549. Figure S6. Enriched KEGG items of < T > in LPS-A549 vs. IgG-LPS. Figure S7. Control-A549--IgG-A549-STRINGdb-T-1. Figure S8. LPS-A549--IgG-LPS-STRINGdb-T-1
Genes (9): DDX21 ATP1A1 DYNC1H1 PRPF8 MYOF FLNA EEF2 FASN ILF3

Column: 12953_2022_193_MOESM1_ESM.docx-5-ACLY
Genes (11): HNRNPM CLTC MYO1B RSL1D1 PGD FLNB MYH9 MATR3 NOP56 SNRNP200 TJP1

Column: 12953_2022_193_MOESM1_ESM.docx-6-IQGAP1
Genes (6): ATP1A3 RRP12 CAD XRCC5 COPA DDX3X

Column: 12953_2022_193_MOESM1_ESM.docx-7-ATP1B1
Genes (11): BRIX1 CPS1 HADHA DHX15 DHX9 NOP2 RPN1 PDCD11 SMARCA5 HADHB SRRM2

Column: 12953_2022_193_MOESM1_ESM.docx-9-Symbol
Genes (9): SNRNP200 TJP1 MYOF PRPF8 FASN FLNA EEF2 PRKDC FLNB

Column: 12953_2022_193_MOESM1_ESM.docx-10-PGD
Genes (6): XRCC5 MATR3 HSPA5 MYO1C ATP1A1 LRPPRC

Column: 12953_2022_193_MOESM1_ESM.docx-11-COPA
Genes (8): MYO1B ATP2A2 DDX21 SLC3A2 PABPC1 HSP90AA1 ILF3 TKT

Column: 12953_2022_193_MOESM1_ESM.docx-12-SF3B1
Genes (9): FBL ASPH ATP1A3 RRP12 NAMPT PFKP NOP58 XRCC6 UQCRC2

Column: 12953_2022_193_MOESM1_ESM.docx-13-CCT3
Genes (8): ACLY BRIX1 DHX15 SND1 CAD G6PD PTBP1 EPRS1

Column: 12953_2022_193_MOESM2_ESM.csv--Gene_names
Caption: Additional file 2
Genes (1104): HNRNPA3 MRPS2 FTSJ3 RTRAF LMNB1 MTREX MIF COTL1 RPS14 SEC61A1 RBM12B NCAPD2 SLC25A1 SON RPS11 HADHB RAB7A NOP14 POLRMT MRPS35 RSL1D1 MRPL38 WDR33 GEMIN5 PABPC1 RPS18 AKR1C3 CCT3 YBX1 BOP1 UFL1 PGD ACAA2 MYBBP1A SLC1A5 EIF4B SRSF1 ARPC1B CNP NCKAP1 FASN CPNE3 PNN HLTF RBM28 ALDH2 AKR1B1 MRPL30 EEF1G MRPL19 DLAT YIPF5 NDUFS1 MRPS21 KRT9 LARP1 IMP4 SRRT MRPL41 NME4 DDX42 KRT19 MRPL18 FAM107B CAMK2D SEC23A TFB2M SSBP1 CTBP2 ALDH1B1 MAP7 C1QBP BAIAP2L1 SF1 RCN2 DERL1 DERA XRN2 TECR URB1 CSE1L RPS27L EIF3G SDCBP SLC6A6 RPS17 RAB5A MCU ATP5MK COXFA4 EMC3 DTYMK TM9SF2 TOP2B AHNAK FDPS RRP1B CCDC86 SMC3 PRDX1 FASTKD4 LENG8 ATP6V0D1 HK1 ABCF2 CIAO1 EBNA1BP2 GPX8 ZC3H15 HADH ENO1 IRF2BP2 U2AF1 TTN H2BC12L GCLC WDR77 CLPTM1L RPL6 SFXN1 CLPTM1 PTCD3 PSMC5 TWF1 NUCLEOLIN TXNRD1 ANXA11 ACOT13 NOP56 PSMD14 PSMB5 RCL1 OPA1 PTGES3 BMERB1 MRPS14 RPS13 RECQL LCLAT1 SNIP1 DPYSL2 RPN2 GFM1 CP GNB2 EXOSC10 NSDHL ACTR3 MYEF2 ACTR2 SRSF7 ATP1A3 PSMA4 FLII CCT7 RPS19BP1 MVP AGPAT5 THRAP3 SBSN HEATR1 RRS1 SAFB2 CAPRIN1 PSMD1 NOP53 MYO5A AK3 TARS1 MRPL27 CAP1 POLR2H KRT5 RANBP1 CAPN1 RFC5 GPATCH4 GPI MRPL47 COPG2 CPS1 TBL3 USP9X DLST RUVBL1 CORO1A PAK1IP1 RPS29 PIGU SMARCD2 ELAVL1 RRAS ME2 GBA1 PSMB2 MRPL14 GDAP1 VDAC2 GLS ZMPSTE24 PSMC2 PTRH2 CBX3 IGF2BP1 SPR CYP51A1 RRP9 ACADSB ENO2 COPA RPS2 SRRM1 RPS3 SMARCA5 SNRPD1 HDAC1 TMED10 HMGA1 FBL DDX10 EPHX1 TUBAL3 NSUN4 RPL22 YTHDF2 MRM3 CCAR2 DNAJA2 HNRNPH2 PRPF3 PCNA SEPTIN9 BYSL RPL30 DYNC1H1 EWSR1 TRMT6 KRT14 RPP30 U2SURP FDXR PEX13 LAS1L CSTF2 TUFM AIFM1 DDX31 PSPC1 STAU1 STAT3 ECH1 RPL36AL RBM15 DNAJC10 SF3B3 PCM1 RAN SLC2A1 RFC1 LMCD1 AHCY C5 GOT2 ARF5 HDHD5 SNRPC RPL23 CNBP AKR1B10 SUPT16H SNRNP200 ATP1B1 NDUFV1 PRRC2C TAF15 NCCRP1 MRPL24 SLC25A11 CKAP4 VASP CHAMP1 WDR5 NOP2 AP1M1 KDELR2 S100A8 EIF5B ILF2 NUP205 NAP1L1 NUP107 AP3D1 HCFC1 GADD45GIP1 UBE2I LMNA TUBA1C RAC2 NDUFA12 RPS28 MRPS22 WARS1 FXR1 H3-7 ASNS RPL37A RAB8B USP7 RPL23A TRMT10C PDIA3 FAR1 NCEH1 POLR2A RAD50 PSMA2 RPL13 MRPS11 MCM7 MTHFD1 YWHAG TOP1 SYNCRIP AKR1C2 CCT8 TALDO1 SLC25A6 XPOT IMP3 NOLC1 EIF3F SCAMP3 NOC4L ZC3HAV1 SF3A2 SLC25A12 SART3 YARS2 SMU1 METAP2 MCM2 PARP4 CS FBLL1 PABPN1 PC ITPR3 UBAP2L NDUFS8 S100A6 EEF1B2 ARF6 ALDH18A1 UBE4A DARS1 RO60 ATP6V1H RBM34 GMPS DDX1 RPL4 PSMA5 FAF2 RBM14 RRP7A PHF6 SRSF9 LPGAT1 UQCRQ GEMIN4 SOAT1 BTF3 SRPRB GDI2 EIF4A1 CCT4 PNPT1 NAT10 IARS2 TSFM UGDH SUCLG1 SUPT5H SRP14 TAGLN2 FARSB AKAP8L AGR2 MYO1C DEK DDX56 ACTN1 PLS3 MRPS18B KRT10 PRMT5 RPS12 KIDINS220 YWHAZ UBR4 RPL10 IGF2BP2 SNTB2 IGK SPCS2 COX7A2 MDC1 LARP4 DNM1L ACSL3 FXR2 KRR1 MEPCE PPP1CC SNRPA1 JUP ADAR ESYT2 POLR1E EIF6 TLN1 MRPS15 PON2 EIF3I KPRP PUM3 HSPA2 RB1CC1 RBBP7 P4HB SSRP1 PCBP2 RPS4X ETF1 EHD2 PRORP SLC3A2 RRP12 RAB1A PSMB1 TUBB3 MTDH GART PIGK MRPL9 TBL2 UGP2 RPS5 DCAF13 PRPF19 H1-3 PHB2 SNRPD2 CHD4 SAFB ATP2A2 DSG1 RAB8A HSPH1 S100A4 SEPSECS CAVIN1 ECHS1 KATNAL2 STOM IPO4 AHCTF1 ACP1 CENPV NOL10 RPF1 SIPA1L3 HDLBP PRKDC EIF2S2 LIMS1 XRCC6 IDH2 RARS1 AP2M1 RPL36 TOR1AIP1 PSMD12 FUS DHX30 COPB2 SLC25A24 EIF3D COIL U2AF2 KRT18 DDX51 THEM6 FLNA CPSF7 NDUFC1 ZNF512 CTR9 NOP10 NUP188 CTSB TARS2 ZNF326 HSP90AB1 PPIG ATP1A1 SDHA MRPS16 TUBB4A MRPL21 EPB41L1 YWHAQ VPS26A MBOAT7 TUBB8 HNRNPA0 IGF2BP3 ATL3 MYO1E LRPPRC MRPL43 SLC25A10 XPO1 SNU13 SEC24C RPS9 PPA2 PSMD2 RPS7 MRPL2 PARN TRIP13 GFPT1 NUP98 PIGT RRBP1 NLN VKORC1 WDR12 VARS1 TOMM40 RRP1 RPS6 PSMC3 ESF1 LBR NOC2L KRT17 REXO4 POP4 LARP7 DCD CDC42 TRIM25 DNAJC1 MCM4 RPL32 MTA2 SNRPF LASP1 LDHB RPL19 INA NSF EBP DHX15 NOL9 AHNAK2 VRK1 CBR1 SF3B1 SLIRP MKI67 MIPEP MCM6 RPL15 AARS1 ANAPC1 RPS3A ALYREF RPS16 POLR2B PFN1 UTP20 KHSRP SART1 SEC22B MRPS34 UBTF OGDH SFXN3 RPL31 PAFAH1B1 ARL8B RDH11 G3BP2 NDUFA13 POLDIP3 RPS15 RTCB H1-10 RRP15 CSTF3 UTP18 XPO5 HNRNPH1 ATP12A LARS1 MRPS9 PAWR BAG2 BAZ1A PSIP1 UMPS UQCRFS1 MDH2 APMAP KPNA2 EIF4E CUL2 RPL8 IDH3B CLIC1 ATP1B3 STT3B RAB3B DIS3 MRPS26 AHSA1 KRT2 IMPDH2 CSNK2A2 MRPL22 RPS21 CTPS1 EARS2 PSMB4 CPSF6 TFRC PA2G4 MACF1 MRPL10 RPS8 NUTF2 H1-4 IPO7 PSMA3 DDX21 MAGT1 NIPSNAP1 PSMC4 RDH10 ATP5F1C ACADVL HACD3 RPS10 RPS25 SFPQ LGALS1 ABCF1 IGL ATP5MG MYO19 AP3B1 TRIM21 PPP2R1A ACTN4 CNOT1 TMEM126A RAB14 COPB1 EEF1D RPL21 TXN PRPF38B COQ5 PCK2 MRPL37 NCAM2 PIGN DNAJC13 DSC1 NGDN SRP68 DHX57 MRPL15 NMT1 MRPS27 FADS2 SF3A1 PES1 PRPF40A EIF2AK2 RCC2 TMCO1 DHX37 ERH RACK1 AP1G1 PARP1 MAT2A FAM120A SLC12A2 PHF5A CYP2S1 DDX6 SEC23IP PWP2 PDIA6 SLC7A5 PRDX3 NARS1 EMC1 RPL29 LYZ NUP133 KRT85 NUP160 HRNR UTP14A NUP153 RAB5C CDC5L NONO MRPL28 NUP35 DDX54 DDX24 TRMT1L MRPL35 BCAT2 EIF3E MRPL3 ETFA NOL7 DARS2 UTP3 CCDC137 RANGAP1 SCD ARF4 AGPS MRPS25 DDX17 HKDC1 MCM5 FGA PICALM TSLIG3A ELMOD2 RPL7 ARHGEF1 TRAM1 SERPINH1 CHTOP NUDC DHCR7 RPL9 HSD17B10 KYNU YARS1 RPL7L1 TNFAIP2 RPS23 NOL6 ADAMTS6 STAT1 SF3B6 SPTBN1 TRIM28 DDOST RNF213 RFC2 ADAM9 TCP1 NUP155 RPL5 RAB34 ILF3 ALB LMAN1 PRP4K PSMC1 GNL3 OAT CLU HSD17B11 S100A10 EML4 NDUFS2 DLD AKR1D1 RPL34 GBE1 BCLAF1 BAZ1B PFN2 CYP1B1 HSD17B12 PRPF8 LSG1 PLAA MRPL16 MRPL44 MYO6 RPS19 TST GNL2 UPF1 PSAT1 H1-0 UBA2 SURF6 MEMO1 MTCH2 SLC25A13 PRPF6 PSMD13 SUCLG2 FEN1 CYB5R3 MPHOSPH10 SLC39A7 PFKP KRT8 MRPS18A F2 PCBP1 NEMF UTP15 CPOX ZFR NOP58 STRAP PNO1 RPL27 SNRPD3 DPM1 RALY CMAS FIP1L1 RPL14 PTPN6 ARPC2 TIMM50 DMAP1 CYP24A1 NIP7 LAMA5 NFKB2 USP39 TMEM41B ERLIN2 SRPK1 WDR75 RUVBL2 FH MRPL32 TRNT1 EMD LYAR CDIPT APOA1 DKC1 PRPF4 NR0B1 EXOSC3 POLR2C DDB2 SAP18 APOBEC3C UTP11 MISP EIF2S1 TRIP12 ABCD3 RPS24 CPT1A HNRNPAB DRG1 KRT7 NOP16 CEBPZ DDX23 UBLCP1 ALDH3A1 MGST3 FSCN1 DDX18 VDAC1 CLN6 UBE2M PDCD11 STOML2 HNRNPL LRRC59 NDUFA10 EIF2A MYL6 DHX8 CAPN2 NLRX1 MTHFD1L WDR36 ACOT9 INF2 MYH9 RPS20 CSTF1 P4HA1 KNOP1 RAP2C CDS2 FANCI SRC ATP6V1C1 RPL38 RPL26L1 AP1S1 NPM3 CACYBP WDR3 H1-5 SLC25A4 NIFK SRSF10 FAU EEF2 PRPF31 NCOA5 GNA13 ZNF638 THOC2 SSR4 PGAM5 VDAC3 RBBP4 SPCS3 MRPL34 RBMX2 HMGCS1 PDCD6 HSD17B4 DDX27 NCLN TNPO1 CYC1 ARL1 EFHD2 ABCC2 HSPD1 PYGB G6PD NPM1 DHX9 FLOT1 MRPL33 FKBP4 PDHB SGPL1 TUBB6 GCLM NSUN2 TMEM214 MTUS1 TMEM97 MYO1B ANXA7 LONP1 NDUFS7 JAK1 SURF4 KPNB1 POP1 MRPL4 MSH2 RPL18 KIF23 ACTR1A CCDC59 FUBP1 PSMA7 ANXA1 LUZP1 DIMT1 RPN1 NDUFA9 HINT2 ASPH HDAC2 ATP5PO SLC27A2 XRCC5 PYGL RPL18A MTHFD2 SLC25A5 BASP1 SNW1 HRG PDHX CCT6A DNAJC11 PSMD3 CORO1C PLEC EGFR DHX38 LSM12 PABPC4 LUC7L2 ABCE1 SARS2 CAND1 TRAP1 MRPL20 TOP2A NOC3L BUB3 RAB21 TMX1 ETFB RRP8 LMO7 GANAB S100A9 KHDRBS1 RPL35A SRP9 EPHA2 TUBB2A NIPSNAP2 RPL28 FMR1 SLTM MGST1 RPL10A MACROH2A1 RPF2 AP2S1 SEC61B SND1 RNH1 IDH3A CLTC ACAT1 FLG2 BMS1 ADD1 MRPS12 LTA4H PSMA6 CAPZB UBA52 CANX NAXE SSB KARS1 UQCRC1 RAB18 DNTTIP2 PTDSS1 PUS1 SLC25A3 DDX46 TMTC3 NQO1 TEX10 GNB1 PTBP1 WASHC4 GTF3C3 SAMM50 DDX52 PON1 GRN PELP1 NUP93 RCC1 CAD RRAS2 ATP2B1 MYOF MRPS5 TMPO GTPBP4 RAB10 PITRM1 HUWE1 HADHA HP1BP3 PSMB3 STRA6 DNAJA3 PSMD11 ATP6V1A TUBA4A EIF3L RNPEP KRT16 EPRS1 IMMT UQCRC2 CRIP1
